Paper: PMC13762557
Source: Rummagene, which extracts columns of genes from supplementary tables. Genes are given as human symbols even where the study used another organism, and not in the table's order.

Column: v1.xml-Table_2-Gene_Symbol
Genes (10): ADAM9, IRAK4, NCF1, PADI4, PGLYRP1, RELA, RPLP0, TLR2, TLR4, UCHL5
